Paper: PMC12144278
Source: Rummagene, which extracts columns of genes from supplementary tables. Genes are given as human symbols even where the study used another organism, and not in the table's order.

Column: 41598_2025_Article_4371.nxml-Table_2-Sample; 41598_2025_Article_4371.nxml-Table_5-Unnamed_0
Genes (5): C4A, C5, C6, C7, C9
